Paper: PMC5505194
Gene lists read by software from the paper's tables and supplementary files (Rummagene). Names were converted to human gene symbols, whatever the organism studied; row order is not kept.

Column: jc.2017-00259.st1.docx-0-Gene
Genes (14): CYP27A1 MMP9 CDKN1A HMGCS1 GAPDH NR5A1 ADCY6 HBEGF HSD3B1 FOXO1 CYP11A1 LHCGR STAR CYP19A1
